Source: Rummagene, which extracts columns of genes from supplementary tables. Genes are given as human symbols even where the study used another organism, and not in the table's order.

Genes (5): TCF4, LEF1, CTNNB1, ASPM, GAPDH
Column: FEB4-11-2784-s001.docx-1-Gene
Caption: 7 metastatic liver cancers (MLCs). The detailed information of samples is shown in Table **S1**  Table S1. Donor characteristics of human liver samples.Table S2. Primers for quantitative real‐time polymerase chain reaction.Table S3. ASPM mRNA expression levels of normal and tumor tissues in different histological types or different phases of liver cancer patientsTable S4. Correlation between the mRNA expression levels of ASPM and Wnt/β‐catenin pathway key members in liver tumor tissues  Click here for additional data file

Paper: PMC8487047
